Paper: PMC11095035
Gene lists read by software from the paper's tables and supplementary files (Rummagene). Names were converted to human gene symbols, whatever the organism studied; row order is not kept.

Column: 12953_2024_Article_230.nxml-Table_1-Gene_name
Genes (14): AP2B1, CD36, CD4, CYBB, FCER2, FGR, HLA-A, HSPD1, ITGA6, LAIR1, LAMP2, PRNP, TFRC, VIM

Column: 12953_2024_230_MOESM2_ESM.xlsx-first_updown-U1-U937_difference-Unnamed_5
Genes (165): ACLY, ACSL4, ADA, ALCAM, ANLN, ANPEP, ANXA1, ANXA7, AP2A1, AP2B1, ASS1, ATL3, ATP8B4, BASP1, BRK1, CAPG, CD36, CD4, CD47, CD55, CD63, CD70, CLEC2A, CLEC2B, CLIC1, CPM, CPNE1, CPNE3, CPVL, CSE1L, CSK, CST7, CTSB, CTSD, CYBA, CYBB, DDOST, DIAPH2, DNAJC5, DNASE2, EBP, EEF1B2, ENDOD1, ERP29, ESYT1, ESYT2, FAP, FCAR, FCER1G, FCER2, FCGRT, FGR, FLNB, GAPDH, GGT1, GGT5, GLA, GLO1, GNA11, GNB1, GNB2, GNB4, GNG2, GPNMB, HCK, HK3, HLA-A, HSP90B1, HSPA1B, HSPA5, HSPD1, HSPE1, ICAM3, IGF2R, IQGAP1, ITGA6, ITGAL, ITGAM, ITGAX, ITGB1BP1, KIF23, LACTB2, LAIR1, LAMP2, LAMTOR3, LANCL1, LDHA, LILRA2, LRRC25, LRRC59, LSP1, LYZ, MANF, MARK2, MDH2, MIF, MLEC, MPP1, MPZL1, MYO1G, NAPA, NAPRT, NCAM1, NCKAP1L, NRP1, NSF, NUTF2, PARK7, PDIA3, PDIA4, PDIA6, PFDN2, PICALM, PLAUR, PLEC, PLP2, PLXNC1, PPIB, PPT1, PRDX1, PRDX2, PRKAR1A, PRKCSH, PRNP, PRTN3, PSMA4, PSMB6, RACK1, RAP2C, ROCK1, ROCK2, RPN1, RPN2, RPS25, RPS3, RPS4X, RPSA, SDK1, SNAP23, SNX8, SOD1, SPINT1, SPTLC1, SSR1, SSR4, STIM1, STX11, STX12, STX7, STXBP2, STXBP3, TAOK3, TFRC, TMED10, TMED5, TMX2, TUBA1C, TXNDC5, VAMP2, VASP, VIM, VLDLR, VTN, YWHAB, YWHAZ

Column: 12953_2024_230_MOESM3_ESM.xlsx-Sheet1-Unnamed_5
Genes (109): ACLY, ALCAM, ANPEP, ANXA7, AP2A1, AP2B1, ASS1, BRK1, CAPG, CD36, CD4, CD47, CD55, CD70, CLEC2A, CLEC2B, CLIC1, CSE1L, CTSB, CTSD, CYBA, CYBB, DDOST, DIAPH2, DNAJC5, DNASE2, EEF1B2, ENDOD1, ESYT1, ESYT2, FAP, FCAR, FCER1G, FCER2, FGR, FLNB, GAPDH, GGT1, GGT5, GLA, GLO1, GNB1, GNB2, GNB4, GPNMB, HLA-A, HSP90B1, HSPA1B, HSPA5, HSPD1, ICAM3, IGF2R, IQGAP1, ITGA6, ITGAL, ITGAM, LACTB2, LAIR1, LAMP2, LAMTOR3, LDHA, LRRC59, LSP1, LYZ, MDH2, MIF, MPP1, MPZL1, MYO1G, NAPA, NAPRT, NCAM1, NSF, PARK7, PDIA3, PDIA6, PICALM, PLAUR, PLEC, PPIB, PPT1, PRDX1, PRDX2, PRKAR1A, PRKCSH, PRNP, PRTN3, PSMA4, RACK1, ROCK1, ROCK2, RPN1, RPN2, RPS25, RPS3, SDK1, SPINT1, SSR1, STX12, STX7, STXBP2, STXBP3, TFRC, TMED10, TMED5, TXNDC5, VASP, VIM, YWHAZ

Column: 12953_2024_230_MOESM5_ESM.docx-0-Gene_name
Genes (66): ACLY, ALCAM, ANPEP, AP2A1, AP2B1, ASS1, BRK1, CD36, CD4, CD47, CD55, CD70, CLEC2A, CLEC2B, CTSB, CTSD, CYBA, CYBB, DDOST, DNAJC5, DNASE2, FCAR, FCER1G, FCER2, FGR, FLNB, GAPDH, GGT1, GLA, GLO1, GPNMB, HLA-A, HSP90B1, HSPA1B, HSPD1, ICAM3, IGF2R, IQGAP1, ITGA6, ITGAL, ITGAM, LAIR1, LAMP2, LAMTOR3, LYZ, MIF, MPP1, MYO1G, NAPRT, NCAM1, PARK7, PDIA3, PICALM, PLAUR, PRDX1, PRKAR1A, PRNP, PRTN3, ROCK1, RPS3, STX7, STXBP2, STXBP3, TFRC, TXNDC5, VIM

Column: 12953_2024_230_MOESM10_ESM.xlsx-second_updown--U1-U937_differen-Unnamed_4
Genes (169): ABRACL, ACLY, AHCYL1, AIMP2, ALCAM, ANPEP, ANXA7, AP2A1, AP2A2, AP2B1, AP2S1, APEX1, ARL3, ASS1, ATP6V0D1, B2M, BCL2, BRK1, C1QBP, CAPG, CAPZA1, CD36, CD4, CD47, CD55, CD69, CD70, CLEC2A, CLEC2B, CLIC1, CSE1L, CSTB, CTSB, CTSD, CTSH, CYBA, CYBB, DDOST, DIAPH2, DNAJC5, DNASE2, EEF1A1, EEF1B2, EEPD1, ENDOD1, ENG, ERBIN, ERP44, ESYT1, ESYT2, FAH, FAP, FARSB, FCAR, FCER1G, FCER2, FGR, FLNB, GANAB, GAPDH, GGT1, GGT5, GLA, GLO1, GNB1, GNB2, GNB4, GPNMB, GRIPAP1, HLA-A, HLA-B, HPRT1, HSP90B1, HSPA1B, HSPA5, HSPD1, ICAM3, IGF2R, IL17RA, IL27RA, IQGAP1, ITGA6, ITGAL, ITGAM, LACTB2, LAIR1, LAMP2, LAMTOR3, LDHA, LRRC59, LSP1, LYZ, MDH2, MIF, MOGS, MPDU1, MPP1, MPZL1, MYL6, MYO1G, NAPA, NAPRT, NCAM1, NOTCH2, NPM1, NSF, PARK7, PDIA3, PDIA6, PFDN5, PICALM, PLAUR, PLEC, PPIB, PPT1, PRDX1, PRDX2, PRKAR1A, PRKCSH, PRNP, PRTN3, PSMA4, PTPRA, PTPRG, RAB21, RACK1, RASGRP2, RCSD1, RDH11, RETN, RFT1, ROCK1, ROCK2, RPN1, RPN2, RPS12, RPS15A, RPS2, RPS25, RPS3, S100A11, SDK1, SH3BGRL3, SLC39A14, SNAPIN, SPINT1, SSR1, STK26, STMN1, STX12, STX7, STXBP2, STXBP3, SULT1A1, SUMF2, TFRC, TMED10, TMED5, TPM1, TPT1, TRAP1, TXNDC5, UGGT1, VAMP8, VAPA, VASP, VIM, YARS1, YWHAZ
